Paper: PMC12770340
Gene lists read by software from the paper's tables and supplementary files (Rummagene). Names were converted to human gene symbols, whatever the organism studied; row order is not kept.

Column: 41598_2025_29462_MOESM1_ESM.docx-2-Variable
Genes (5): ACSL4, GPX4, GSDMD, MAP1LC3B, NOS2

Column: 41598_2025_29462_MOESM1_ESM.docx-3-Variable
Genes (6): ACSL4, GPX4, GSDMD, MAP1LC3B, NOS2, SOD1
